Paper: PMC9980741
Source: Rummagene, which extracts columns of genes from supplementary tables. Genes are given as human symbols even where the study used another organism, and not in the table's order.

Column: pone.0281891.s013.xlsx-sheet1-S8_Table_Genes_near_DMRs_for_SS
Caption: regions and 166 hypermethylated regions, in severe SS cases relative to mild SS cases (**S8 Table**)  DMRs between severe SS cases and mild SS cases.Statistically significant DMRs (fwerArea ≤ 0.05) and their list of CpG sites. Here “region” refers to the location of the DMR relative to its closest gene, “value” is the average linear regression coefficients across CpG sites of a DMR, “area” is the absolute value of sum of linear regression coefficients for CpG sites of a DMR, “fwerArea” is the proportion of bootstraps with at least one candidate DMR area greater than observed DMR area, and “p.valueArea” is proportion of bootstraps with maximum bump area exceeding the observed area. For CpG site “island location”, “N_Shore” = north shore, “S_Shore” = south shore, “N_Shelf” = north shelf, and “S_Shelf” = south shelf, and “OpenSea” = open sea.(XLSX)  Click here for additional data file
Genes (188): TRIOBP MMP2 GCNT2 DUSP6 CBX5 KIAA0930 CD302 FOXK2 GALR1 PCDH20 CTNND2 GLI2 NCKAP5 LTBP1 LMO3 KLHL21 SNCA NUMA1 PSMB9 HLA-E SLC15A2 CMYA5 TEKT3 ANKHD1-EIF4EBP3 CTSZ PIK3CG FAM13A DGKZ BTF3 AIM2 ADGRA1 HAND2 WWP2 HOXB3 GJB6 LGMN CDH9 FBXL7 VWC2 KCNB1 BMP7 APCDD1 ZNF471 CBFA2T2 CIT ZNF667 COBL POPDC3 RBFOX2 KRT222 ARHGAP24 EDNRB SSH3 BCL9 PVR ACACA CD59 LRRC2 GCSAML STEAP2 DZIP1 GALNT13 PIK3CD SLC12A6 ZSCAN1 IFI44L PAX1 PLA2G7 TEF FAM3B TTC23 RUNX3 ADAMTS9 ADAMTS17 ZFP42 GATA5 DOCK9 LMNTD1 SLITRK3 GRB2 DTNA ZFP28 CLDN3 SHISA4 WNK4 SPTBN1 DOCK2 FLI1 VGLL4 S100A16 FOXK1 SOX5 COL25A1 ISG20 PHACTR4 PCDHA9 FOXE3 CCDC80 MARCHF11 GPR149 SELENBP1 CD6 SLC6A15 NRIP2 ARHGEF33 CDC73 CACNB2 FILIP1 TRIM2 GALNT15 ERBB2 RAB11FIP3 CALD1 SOSTDC1 ATP10A RIN2 ARID3A APOD KCTD2 SYT9 CLPTM1L LMX1A ADHFE1 DOK5 GRIA4 THBS2 TTN MOB2 CD1D DGKD VPS13D GRHL3 XAF1 ZNF462 BRD4 TIAL1 LTA FAM180A WNT9B GPSM3 VIPR2 RASSF1 HTRA1 EVL CA4 PSPH TNF RIPOR2 CYREN LPCAT1 PSTPIP2 JPH3 NCOR2 NR2F2 PLEKHA1 TRIL PID1 FAXDC2 KBTBD11 LY75-CD302 IER3 SLC39A13 SLC15A4 GLS2 HGF NKX6-2 ESR1 ADGRL2 NCKAP1L PRDM13 FBXL13 GRAMD1B TRPC6 DUOXA1 MBNL2 CLSTN1 IRF5 CREB5 CNTNAP2 CHST13 CSTA CELF4 TFAP2A SPIDR ZMYND8 GRB7 SEMA3E ARHGAP25
